Paper: PMC12884166
Source: Rummagene, which extracts columns of genes from supplementary tables. Genes are given as human symbols even where the study used another organism, and not in the table's order.

Column: Supplementaryfile1.docx-1-Target_name
Genes (8): MAPK3, TP53, SRC, TNF, PPARG, CTNNB1, CASP3, ESR1
